Paper: PMC3039408
Gene lists read by software from the paper's tables and supplementary files (Rummagene). Names were converted to human gene symbols, whatever the organism studied; row order is not kept.

Column: oncotarget-01-405-s007.xlsx-Epithelial_only-sorted-gene_symbol
Caption: transcription factor EP300 (p300; 3.1 fold; P=7.5 × 10−7; FDR 9.29 × 10−5; see **Supplemental Data Files 2**)
Genes (1142): TRIM74 DHTKD1 COQ7 DSG2 DIXDC1 GDF15 SHMT1 RTN2 RC3H2 TFAM DMAC1 TMOD2 NQO1 ZNF394 CNOT9 MFF MYL5 HERC6 KNTC1 RPS15A CDK19 AP3M2 MTRF1 TPCN2 COX15 MIDEAS PPP1R3D UVSSA OAZ3 SIX5 ANKRD36B STAM HSPA14 EGR3 RABEP1 PYCARD CDA FMO4 LMBR1 TUBGCP3 CDNF ECH1 TSC22D3 CACNA1A MTHFR ANKRD12 HECTD2 PLEC AHNAK2 IL1RN FGG SPATA20 UPF2 CAND1 DELE1 DOCK1 PPT1 BLMH MCEE CDK17 MAP3K2 LGALS3BP HNRNPD HOXD8 EMC1 BCAT1 ZNF607 OSBPL8 ARF6 ACBD5 SLC25A19 TXNRD1 ARRDC3 BDKRB2 RASL11B EGLN3 HK1 AGO1 CREM FBN2 POLR3K CBLL1 ANAPC7 ZNF655 IDS SLC25A20 CDC37 TSHZ1 MASTL RABL2A DAPK3 SUGP2 TSPYL5 MATR3 DFFA ADNP DCBLD1 CD80 PDIK1L CDK5RAP2 ZMYND8 MAN2C1 EPSTI1 ZNF594 PTPRF PDLIM5 ZNF404 KIN MTHFD1 NFKB2 RXRA TSPAN13 OXR1 EIF2S3 NNT KRTAP4-7 CXCL3 CPT1B ZNF451 DCK EEF1A1 ZNF274 CHURC1 ITPR1 MTHFD1L ING1 GNAI1 TXNRD3 SAT1 EEF2K TAGLN CMC2 SLC36A4 SLC25A3 IRS1 RHBDF2 KMT2E DPYD IER3 DNAJC1 PLAU WBP11 SP1 MMAA POLH QPCT ZNF443 SHC4 ZNF551 THBS1 RNF41 ADTRP HAUS4 CPA4 DPCD SLC39A6 CDKN2A HACD1 CBX6 ZNF555 KITLG CYP20A1 GPC6 KCTD11 ZC3H6 OSBPL6 SALL2 ZNF565 AMOTL1 JAG1 LRR1 MMP24 BMI1 DCLK1 TRERF1 BEND7 FOXE1 MICB GCLM MEF2A PSMB9 BLVRB RPS27L MRPL43 PDE4B PHPT1 SDCBP EXOC7 RACK1 AARS1 WDR11 MRPL37 PPP2R2C ZMYND11 GOPC ZSCAN22 TCF4 NRP2 C3 SLC16A3 OTUD1 G6PD CTNNB1 CNTNAP3 SERPINE2 HCFC2 TAX1BP3 AOX1 PHYH CDKAL1 SRRM2 IDI1 NDST1 TIMM22 RABL2B SYT1 PPARG L3MBTL1 STAC IDH1 ASCC3 SFXN4 MAN2B1 STAT3 SUV39H2 TCF7L1 RIGI TENM4 IFIT2 HEPH PDE4DIP EPHB2 RFC4 AHCY RPL31 WDR20 ZFP37 ITGA2 OPN5 GGT1 RAB2A FKBP5 THNSL1 SOX9 PRKRIP1 WARS2 PTER FAM219B PIK3CD OGA ARL5B ANKMY2 RAI14 STAT2 FXYD3 NECTIN3 MBIP MAPK8 ZNF304 INO80B PTGS2 PNPLA4 ZNF232 PLD1 ZNF561 TCTN3 ZNF148 SLC38A5 TRAK1 SUGCT GNAS ERC1 VRK2 ZNF506 SVIL USP33 CTSO EIF5A PFKL MAGI3 SRGAP2 DDX27 DOP1B AGTPBP1 ATL2 PPTC7 RAD9A RPS24 BCCIP RPA2 ABCC1 PAPPA2 COMMD3 GSS TRIM22 CCDC6 AADAT CUZD1 TLK1 FTL TAF5 EPB41L2 ELP5 CNOT8 SMPDL3A HLA-DMA JAK2 HSDL2 B9D1 LRRC14 PAICS KCNMA1 VDR SP110 SPTSSA AGAP4 TAP1 NUP153 PNISR ZBTB10 CIRBP SEPHS1 MSH2 AMIGO2 ARHGEF12 IFIT3 MED23 OBI1 MICA HBEGF RCHY1 NOLC1 MPDZ GPNMB AKR1C2 PRDM1 DMAC2L AMFR ITGA10 MEIS1 CXCL8 MED30 ELP2 SBNO1 ARSA BAX RPL27A VEZF1 IFIT1 ADAM17 NAP1L2 HOXB7 RAB21 ZBTB33 HSPA1B ZFP28 PIGL SCARB1 SLC7A1 SIX1 IFT172 NLRP1 GLCCI1 PARP4 FOXO1 SYNE2 PROS1 IFNAR2 PER2 FLVCR2 SLC27A3 AKT1S1 SOX12 RECQL MRM3 ARID2 ROCK2 KAT8 ZDHHC4 SMYD4 C22orf23 UBE2H RPL18A PNPO ZDHHC16 KLHL29 ZNF267 INSIG1 IL1RAP HIBADH SRSF11 IFI44 RAB27A KIF1B ZNF25 PPP2R5C SLX9 GTF2H2 DUSP22 OLR1 ZNF615 NEFL GK BHLHE40 EHBP1 LDB1 ASB1 AKR1B1 FOSL2 INPP4B PMS1 SF3B1 LRBA TRDMT1 ABCA2 GPR108 PSD3 PDZD8 AVPI1 DAP DENND1A ENTPD7 MICALL1 KMT2A TMTC1 ZNF33B USP31 FAM3C PALM2AKAP2 GHR ZNF22 BCOR SORL1 TRAPPC2L CD274 CDKN1B PRMT6 CRAT NICN1 NTHL1 DAPK1 CLTCL1 CALHM6 TENM2 RNASE4 MLLT3 ZNF440 VEGFC CRYZ ASB13 USP45 IFNGR1 ATG4C MXD4 PCBD1 LSM6 HMGB2 SRD5A3 PSMF1 LGALS3 SLC12A8 EIF1 NSMF ARHGAP35 CLDND1 CDC123 PSIP1 ANGPTL6 NAA15 GALNT2 KBTBD2 BRIX1 SLC2A11 GALNT6 BNIP3 OGT EPC1 MAP3K5 PLAG1 LIN52 NANOS1 ZNF614 S100A3 ITGA3 SERPINE1 TCOF1 P4HA1 AK9 GPATCH2L H4C14 PDGFC ACTR1A FOLR3 SCAPER DUSP6 KIF3A GLCE PPP6R2 ABCF2 ZNF593 ABI1 LEPR BMPR2 CORO2A ALDH1A3 FBXL16 TUBGCP2 UGCG SH3PXD2A KIAA1217 TOB1 USP6NL ERAP2 GSTM4 ATL1 ZNF83 BLOC1S2 HLA-F GGTLC1 H2AZ1 FBXL18 MYEF2 SGCE RAB18 CBS MYLK CPAP CREG1 LARP4B GPSM2 H1-10 VSIR IFI27L2 WASL EXT2 HMGA2 AKR1C3 IL4R THOC3 TFPI2 TAPBPL FIGNL1 PXDN PRKX ARHGAP32 HPS1 DDX17 SFXN3 FUNDC2 RRP12 PREP ARHGEF26 UTRN TRAK2 ACSL1 MZF1 NEDD1 EXOSC6 SMARCE1 FBXL3 KIAA0930 SCRN1 TOPBP1 FN1 ABTB2 TTC7A SNAP29 GTF2IRD1 LRP3 H2AJ AP3D1 SPPL3 MAP2K6 DYNC1I2 RBM17 SBF2 RPS21 TUSC1 GULP1 ZBTB3 PXK DKK1 CMKLR2 SSH1 NFIA EPHX1 ZNF436 EMP1 TNFRSF6B PIM1 RUBCNL OPLAH ABHD3 OSMR LRRC27 ZNF219 CYP1B1 CDC42EP3 PDSS2 DYRK1A TRAFD1 ACTG2 ZNF132 HOXC10 RFC5 TTPAL ERMP1 B4GALT1 BMP1 ZNF37A RAPH1 VRK3 EMP2 NOTCH1 SQOR SLC25A40 ZNF611 MAML3 KIF16B IGFBP7 RBMS2 ZNF365 PTK7 PIAS1 PRDM4 EXOC6 AKR1B10 FEZ1 HLA-C DGLUCY ALDH3A2 FABP5 MIS18A KREMEN1 YTHDC1 CCND2 AKR1C1 LETM2 NAV1 C12orf57 PTGR3 APRT SEMA5A ASPH PROCR DONSON CDC42 SULT1A1 PCDHB7 RNF14 SLC43A1 TM7SF3 ZNF548 TLE4 PLCD3 NEURL1 FAT4 GAB1 ARL6IP6 ARHGAP18 GFPT1 BBLN ZNF616 POFUT4 MAP3K7CL CREB5 RUFY3 RGS17 PIR LPIN1 COL12A1 MRPS17 WDR37 PPP3R1 BRAF TNFRSF12A CHCHD10 FAS IDH2 NRG1 ARHGAP42 DOCK4 RNASET2 CCNY MYO1E NSD3 TP53 AFG1L GFUS DHRS3 ATP5IF1 RIOK2 THAP9 LIF SLC44A1 MICU3 ADA PITPNC1 FUCA1 COL7A1 TIGAR KIAA1549 RGL1 KIF5B C5 EPHA2 VLDLR TIGD7 RNPS1 ZNF415 GRIA3 SLC6A15 NDST2 BEX4 ZNF606 PPP2R2D GRK3 SEC23IP DAAM1 GEM MYO1B RRP7A FAM171B N4BP2L2 COL27A1 HSPA1A PDCD5 ARMH3 NEBL ETHE1 ATXN1 BEND6 DNASE1L3 FAM171A1 ZNG1E SLC18A2 PEX10 IL15RA EPAS1 AMMECR1 SFMBT1 ZNF134 AFF4 CTSH ZNF175 NUB1 PTBP2 LBR ARHGAP21 HADH CBX5 FAM149B1 IKBIP TMEM38B EP300 TMEM259 DESI1 TASOR IFIT5 SLC25A16 ALDH1B1 EGFR TRIM16 CPEB4 RIT1 DNAJB12 C21orf91 VARS2 NBEA XG SAP30L RSU1 CUL2 ANP32E CPEB3 ST3GAL6 PER1 POU6F1 XRCC4 NPAS2 CTTN PKIB PRKD3 NSD2 PDE4D TREX2 ECPAS CXCL1 KCNK6 DBP H2BC5 ZNF264 PAK4 ANKRD6 PDLIM2 GTF2H1 HMGB1 TNC REPIN1 NOCT JADE1 CDKN1C RB1CC1 SSBP1 TBC1D15 FCF1 NDUFB8 LIFR PPIA STX16 NPC1 PLXNA2 KBTBD7 CARD8 TNFAIP3 MCMBP FAN1 MYH9 PPFIBP1 NMT2 NAAA TXNDC17 KCTD6 PCNX1 VAPA ZNF445 TEX9 RCC1 REL TIMM23 LRP10 U2SURP ERAP1 REEP3 TASOR2 ZNF473 TMX4 NCOA3 GM2A SLC44A2 FBXL17 ANKRD29 PLGLB1 RPP38 NSUN6 ZFYVE27 RGS10 CD55 MYOF MTFP1 ZDHHC21 FARSB IFI44L CLN8 GDAP1 NADSYN1 RBCK1 CAMK2D CEP68 ARMCX2 ZNF441 SCD ARSD MAP6 TRHDE STRN CDK6 ZNF184 PHLDA3 ARFGAP1 ZC3HAV1 CFAP263 FBXO2 EIF2AK1 FBXO22 SLC35G1 NUDT5 BCL2L1 SART3 PPP2R2B TGFBI SSBP2 DEK ZNF33A MPP7 BAG1 TSPAN4 DR1 SDF4 ZNF273 RBM8A MIS12 CSNK1G1 OSR2 PLK3 ZNF248 TGFB2 SCAF11 BIRC3 DPYSL4 RBM3 GCHFR ZNF514 PECR GAA GSTT1 LRIG1 POPDC3 SLC7A8 ZDHHC7 PCDHB14 ZNF518A ADM PI4K2A CASP6 CLDN12 NPM3 CMTM7 UBASH3B F3 FEM1A TMEM245 USP1 CCNL1 TPD52L1 SENP1 INPP5F KCNG1 HTATIP2 ANKRD16 TFEB FANCE CADPS2 RNASEH1 TDRD3 OSBPL5 TRPM2 WAC COXFA4L3 ATRX PGD PAWR MLLT10 POLR3G IFI27L1 H2BC12L MARCHF6 ZCCHC2 RPL13 MCAM AK3 ALDH18A1 QKI ENC1 CDC42EP5 TFRC PCGF5 MED13L NDUFS1 ZFP64 CEP295 FADS3 CHST2 ME3 TMEM97 ST6GALNAC4 ZNF107 PDS5B GSTO1 TRUB1 ACTN1 COPS8 PARD3 ZNF347 ZNF395 RHOB NHERF1 NET1 ZNRF1 TSPAN14 KIZ TNFRSF10D MTURN UPF3B GNAL GGNBP2 TMED7 SEC61A2 OPTN THAP5 MSC GNG12 IL13RA2 PARP2 BLTP2 FBXO32 ZNF493 TNFSF13 CKS1B TUT7 MBP WDR4 PHF10 UROS SSPN EPHB6 APOBEC3C CD58 LUZP1 APEH MRS2 ATP5F1C BORCS7 MDM4 TWIST1 CDC25B SPATA7 PPIL6 SNX19 AASS XDH IL15 CDH10 ZRANB2 NQO2 HSPG2 TMPO IFI6 AKT3 BCL2L11 NPRL3 ARAP1 SEMA3A SERTAD2 ORMDL1 PARVA DNER COPZ2 ZNF85 RAPGEF5 WDSUB1 PELI1 PATZ1 C2CD5 PHF7 ENTREP1 ADARB1 SYNJ1 HMGB3 MORN4 CNNM1 MICAL1 ANKRD9 MPHOSPH6 CIDEC KAT2B MARCKSL1 VTI1A STAT4 H4C8 TMEM63B NFE2L3 MAOA ARHGAP22 NAB1 SCD5 LINS1 SLC12A6 FLI1 AAMDC PURA SLC7A6 SLC43A3 SPATS2 CSRP2 AP1S3 LIMA1 CEP44 HMCN1 SLC71A1 A1BG DIP2A BSCL2 TUBD1 CREB3L4 DCLRE1C PLAGL1 CDC37L1 SMCO4 SFXN2 HOXA10 IRX2 C9orf85 ACKR3 IFI30 ANGPTL4 KCNS3 SERPINB1 EDRF1 WSB1 PARG KATNAL1 ATP6V0A2 MIMS2 CSNK1E GOSR2 FAABTP TBL1X LMLN PDCD11 ST3GAL5 CDC42SE1 SEC22C ERCC1 SEC61A1 PCDH7 SGK3 AHNAK SAXO6 BEST1 SLC11A2 GSTM3 NUP37 TAS2R14 TCEAL1 ZNF84 PLXNC1 EIF4A1 NUDT4 FST CDC42SE2 UBE2V2 TCEAL7 SLF1 AK2 IL1B GPM6B PDSS1 MTPAP ARHGAP12 ARHGAP8 SUPT3H

Column: oncotarget-01-405-s007.xlsx-Stromal_only-sorted-gene_symbol
Caption: transcription factor EP300 (p300; 3.1 fold; P=7.5 × 10−7; FDR 9.29 × 10−5; see **Supplemental Data Files 2**)
Genes (1969): TAF9B GGCT CDCA5 SGSM2 NDFIP2 ZMAT3 STRIP2 PRR4 CEP76 PRSS23 WARS2 LSM5 BHLHE41 CAMK2D RSPH3 RBMX BCCIP VPS41 HUS1 FBXO32 NMT2 CPT1A HAT1 JUND APOBEC3G CHD3 KNTC1 SUCLA2 SUMF2 FAHD1 ATF7 BEX1 PPARG CKLF PNMA1 CEP78 TRHDE TENT5A KIF16B PRDX2 WDR89 GPR155 MIMS2 HMGB2 EMP1 TLK1 EIF5A RAB8B H2AX CDC42BPA ZNF85 MRPS6 MAN2B2 TNS3 RABL3 B3GLCT NTMT1 SENP1 MAB21L1 UBE2E2 ATP2B4 AP3S2 CBX5 PTTG1 EIF2AK3 GOLPH3 DLGAP4 COPS3 OPTN UACA ADAM9 HLA-C CSNK1D HDGFL3 WNT5A U2SURP PCBD2 CLU LYPLAL1 PHKB HMCN1 YKT6 CDC20 PARP3 UBR7 HTT PIGZ KIAA0586 ABI2 RPS21 MBP GEMIN6 AMFR SMURF1 CDC42SE1 DIRAS3 EVC GPAM CUL4A CDCA3 L3HYPDH RARS2 UBE2Q1 GPC1 RAD54B NUP93 ATRN GSDME PLAGL1 ABCA1 METRN ADGRL2 LBR GRK6 NAA15 MRM2 VPS13D WDR5B H2BC5 HEG1 RIT1 PARP9 GDAP1L1 RCBTB1 SELENON NCKIPSD RFC4 RRAS2 MTAP NPR3 PFKP CRYBB2 ASXL1 B3GAT3 MIS18A RPS20 SLIT2 FAXDC2 CACNA1A EXOSC7 EPAS1 MRPL37 HSPA4 ZNF621 DOCK7 CERT1 FUCA1 GCH1 USP7 SAP30L WBP2 APOBEC3C FANCL AMPD3 BNIP3L GNG11 DEAF1 JOSD2 RPL27A PRICKLE1 SCAP UBE2S USP15 PLIN2 SLC30A7 MAP3K4 SHC4 SREBF2 BCKDHB ORC4 TWSG1 ANO4 RNASEH2A ZNF197 CXCL8 OSBPL3 UMPS DDR2 WDR36 CHURC1 RDH10 AP2A1 PRTFDC1 LRMDA H6PD APPL1 SERPINB2 ST3GAL6 DHX9 ABRACL ACTC1 GALNT15 MAPKAP1 EIF3J ANKRD6 USP6NL VEGFB ASPH ATAD2 IFI30 MINK1 GPM6B ACTL6A BTD HDAC8 DCP2 SLC12A2 MMP24 MEGF9 CD44 PORCN RABEP1 MPHOSPH9 NUP98 CCT5 ADIRF FKBP10 PTBP1 PIN4 PKN1 TIAM1 CRBN BEX4 MEIS2 WSB1 PBK HYPK GPX4 GALK2 BTBD3 PURB AFF4 IFIT1 ZCCHC10 ZBTB8A DDI2 AKIP1 SLC23A2 GSK3B H2AJ HEPH GPX3 SFPQ MKI67 CCDC34 RAMP1 SLC9D1 LTBP1 PRDM1 ZC3H13 AGAP1 APPBP2 CNNM3 MKLN1 ORC5 MNS1 PHIP PSMB9 C1S LRIG1 DMD TMEM132A MR1 TRMT1 TRPS1 SGSH LSM6 BCAT1 LZTFL1 ALCAM APOOL FABP5 TRIM22 LAMP1 GRINA UHRF1 TSPO PAK1 PRSS3 PDGFD NUDT21 DHFR DNAJC9 COL8A1 KPNA2 DDX39A CDC14B ADGRG6 DCLRE1B CDKN3 EPB41L2 CTSK RPS15A GEMIN8 EBPL MCTP2 SLC30A9 SKA1 VAPA TCF4 CTPS1 TNFSF13 ITM2B MSH6 PPP2R5E NEDD9 ID1 DNASE2 INSIG1 PRPF4 ALDH1A3 KLF9 NISCH TNKS LRR1 ZNF395 C1orf52 STAU2 MAPK13 GORASP1 NUF2 EGLN1 SMYD3 RIC1 COG6 TRAK1 UROS TAOK2 ASS1 C6orf62 AGT ANKLE2 JPT1 PCNA SRSF7 QPCT ZCCHC24 COPG2 NAXE NCS1 SNRPA1 HPCAL1 APOM TAPBP ITGA10 THOC3 TRAPPC2 TBCE BTBD6 MANSC1 CYCS APP KAT2B ACD HSDL2 MAP4 TOP3A ARPC4 PGAP4 RAE1 FZD5 LY6K RIOK2 SHCBP1 GTF2H5 NRP1 USP19 CD99L2 IDUA FGFR1OP2 TRIOBP SLC22A14 RAD23B IGFBP6 TBC1D5 LTAP1 TTN KCNK6 CA12 MMRN2 MAZ HP1BP3 PSTK ZWINT AKT1S1 DEK IL6 USP1 PTPDC1 KBTBD2 MUTYH DTWD1 GTPBP4 OGG1 DOT1L SYTL2 CENPI PSMB4 ZHX3 SSH3 FERRY3 CCNA2 BBOF1 TUSC3 ERAP1 EEF2K CDCA4 FRYL RPP40 AHNAK2 RAB13 LAMB2 SLC25A40 CTPS2 PRSS12 CEP170 ZFP36L1 PRKD1 MAP3K8 ITGBL1 KLHL2 HNRNPAB ATAD3B PRCP EML4 HAUS2 PCDHB10 TIPARP HELZ ARPC5L CSE1L TRPM7 MRPL43 CWF19L2 BMAL2 OSTF1 MYO1D POLE PAN3 HNRNPH1 H4C6 NR2C2AP TADA2A GADD45B MCPH1 FTSJ1 TMEM47 COL4A1 ARHGEF2 EXOSC2 DMPK CUL4B MATN3 HDLBP PYROXD2 RREB1 PRKRA PGM2L1 POLR1G PGK1 CHEK1 SRSF11 ANAPC16 NAPEPLD CH25H SEMA3A SUV39H1 GPANK1 ANP32E SNRNP25 ALS2 MIS18BP1 FAF1 NUCB2 SNRPD1 AGPAT3 KLHL22 SUPT6H SMTN TMEM230 HSPA9 CPEB1 IER3 ZNF267 SPRED1 SGTB ITGA11 PDK4 KCNMA1 PTPRS FNDC3B PRNP SYNPO2 ARHGEF28 PQBP1 MDC1 FOXO3 FANCM ENO1 CDC23 PBXIP1 RUFY2 ACADVL GABPB2 KLHL5 TNFSF4 ACAA1 DTYMK ZNF823 CASK CBFB COL13A1 USP47 CEP43 MTMR3 CENPQ IL15RA UCK2 UBE2I SLC39A3 PLEKHA8 MAPRE3 WAPL RBM5 SAP18 GGT7 MFGE8 VPS13C NPAS2 SUCLG2 CD9 NEDD4L VTI1A ZNF587 CAPN1 VAMP1 ITM2C BACH1 RRP8 LRFN3 CAPNS2 DEXI GPRASP2 ENPP2 TFPT SSPN H4C8 RABGAP1L DCAF8 MRPL15 CTHRC1 RFC5 SVIL KLHL7 UST GDPD5 TRAK2 ST6GALNAC5 CASP2 RABGGTB TUBB3 PSMD11 MRPL1 ICAM3 FZD1 HOXB5 AGPS FAM3C PDE4DIP PKIA SALL2 MITF APH1B CAPZA1 ARL4A BARD1 PEX11A DIS3 EHD4 FOXD1 SOX9 SYNC SCG5 TRADD MED28 ZBTB44 GSTT2 PYGL FOXO4 FOXM1 EPHA4 SHISA4 HNRNPA3 ACAA2 MATR3 SSX2IP TENM4 CFAP20 GLMN CEP128 SQOR TAP2 PCDHB15 FOXC2 NUP50 BABAM2 NEXN SPTLC2 KRT34 TOP2A RANBP17 P2RX4 TNRC6A HAS2 KCTD5 PRPF18 CSRP1 RRM1 ARHGEF9 TADA3 CITED2 PDCD4 SH2B3 NUDT6 DDX11 RUNX1 UCK1 ELF1 ENC1 PRMT2 EZR ZNF43 PRADC1 TCEA2 PRC1 COQ3 PSMB8 MTX1 RAD51 SHMT1 PAQR7 ARHGAP11A MRTO4 SLC12A8 SGO2 ZNF569 COX11 SLC25A1 DLG5 ANAPC7 EEF1A1 STAM2 ABHD2 EPOR HMGXB4 GALNT5 BSG AIFM2 G6PD NF1 DAB2 TMED3 GRK5 MAN1A2 ABCA9 HLA-E PROCR MTFR2 GCFC2 FBLN1 GTF3C5 LANCL2 IFIT2 DENND1A PLXNB2 ADGRA2 NRG1 IL1R1 SUPT16H FBXL3 PLXNB3 LINS1 PGPEP1 FADS2 MPPED1 RANGAP1 ATG4B SNX21 FASN TIMM10 DDX20 NQO1 SMC1A UBE3B GPALPP1 PDGFC KLHL36 ACER3 EXOSC10 SLC22A4 CHST11 USP40 E2F7 MED31 PLA2G4A FICD PCCA SMC5 SKIL XIAP PAWR PPP1R12A POP7 ULK1 PLK3 RFTN1 FKBP11 RAD51AP1 TPCN1 CACYBP NOP9 SLC44A2 MTHFD1 NUP62 IPO4 DCK PCED1A NTN4 VAMP5 NME5 PPP1R13L PHLDA1 ZFP37 CTBP1 CCDC50 DHRSX GNAL SAC3D1 B4GALT1 DPYSL2 CTDSPL RER1 RAB23 LHFPL6 C17orf75 FANCC SLC17A9 PDK1 SS18 PPIH MID1 SRPRB CAMKK1 NEURL1 SRSF1 ANKRD29 OSGEPL1 RBM8A GTF2H2 COL8A2 C3 TRIM59 GCLM CMC2 STEAP3 WBP11 SMAD7 JADE3 TNFRSF6B INHBA LY6E DPF3 RRAGB DLG1 ZMYM5 GTSE1 PRIM2 DOK4 RXYLT1 SH3PXD2A PSG1 ABHD5 CEP126 CACNB3 UCHL5 PTGR1 SRSF2 CAPZB NUP160 GLS ADCY7 UBA7 SPAG5 RBM22 SENP5 EIF5 ACVR2A DZIP3 FBN2 SLC3A1 ZNF610 CAB39L BRI3BP HSPA12A CDK2 GRIA3 TSPAN13 CERS6 PRKCA DNAJB6 FKBP15 ZNF506 STRN GMNN GSTM1 ACYP2 SENP8 CKS2 SCD5 ZNF106 MCM4 GRAMD2B RHOBTB3 STEAP2 SYNM NPHP1 SLC25A17 DHODH SCG2 ARHGAP22 PIGF SLC29A1 MMP1 EPB41L1 RNF41 OAF LSS BCL7A DONSON YWHAE H2BC9 KRR1 TRAPPC10 ARSD MRPS30 TMEM18 RRM2 SLBP SERINC3 NSD1 FADS1 CD55 HLA-G WARS1 IL1B ING3 SCAMP4 YEATS4 TOPBP1 LPXN PPDPF CARHSP1 GEM MFF NIP7 EED DPP7 PRPS1 BDKRB2 MRPL14 ME1 HNRNPL SOCS3 ADM MAPKAPK3 ADAM23 BBC3 CCT6A ZNF367 VPS13B GAS6 AUTS2 PECR CCDC8 GSTM3 RCAN3 PARP4 NMT1 PDCD5 ARL6IP6 CENPK SERTAD2 RAPH1 CNOT12 TCEAL3 PPME1 HSD11B1 CTSB ATP1B1 ZW10 RBPMS HERC4 TMEM9 GMFB RHBDF2 RPP38 MRPL44 SLC36A4 ZMYM2 MSRB2 ADAMTSL4 PNRC1 SPATC1L INPP4A URB1 ENY2 SLC9A8 HOXA7 VSIR LPP DAAM1 RNF10 HS2ST1 NUDCD1 EXOSC3 USP13 FOLR3 TWIST2 RMI1 FBXO28 EXOSC6 TBC1D7 CHKA TPRKB DNAJC4 HIP1 COMMD2 ACACA NUP107 SQSTM1 STEAP1 FYCO1 LOXL1 ZDHHC3 TRAF3IP2 ZMYM6 MDFIC CENPU EBNA1BP2 SERAC1 VWA8 RPL10 IER3IP1 OSBPL6 PGM2 RCHY1 THOC2 SLC25A26 G0S2 NR1D1 NOL7 CDCA7 GPRASP3 CREM PLCXD1 MCM6 GDF11 FTH1 PTPN4 SLC2A3 TSC22D1 CAMSAP1 MRM3 SNX18 PHPT1 KITLG LIPA SFR1 FKBP9 PTGS1 IQGAP3 BEST1 IFIT3 SEMA5A NIPAL3 CALHM6 PIGW MUC1 STMN1 FCER1G FAM149B1 CYBRD1 ANGPT1 MPC1 NPR2 CST3 CYB5A TRIM24 PHLDB2 SRSF3 CD80 CTSZ UBXN6 ECT2 LETM1 CRTAP SVEP1 ATRX EVI5L JDP2 NCSTN BOP1 EXOSC9 TMEM237 GBA1 CRIP2 LTN1 DYNC2I2 TASOR BCL3 HEMK2 NPEPPS BORCS7 NOP56 CFAP263 LMO7 CNN3 MTF2 DNMT1 SH3BP4 STOM JPT2 PAPSS2 SLC25A20 ZNF22 NDE1 PBX1 MICAL2 NUBP1 GGA2 AP1G1 IL6ST NPRL3 SUV39H2 MAD2L1 RNF24 RPL28 NBEA TTC39C DNAJB4 SLC67A1 ADAMTS9 PSMC3IP MRPS10 COG5 SULF1 RBBP4 PPP1R16A HS3ST3B1 CBLL1 TEAD4 TM4SF1 POLA2 SEMA4F RRM2B RPS23 GID4 DYNC2H1 RSF1 CRABP2 VAT1 NFIX NCAPG2 RPP30 VRK1 AIMP2 GSTA4 CORO1B HIPK2 FIGNL1 HNRNPF SNAP29 PPP2R3A NLGN2 FHL1 RANBP1 PELO TBL1XR1 TPST2 ANLN POLE3 CUL7 SHANK2 PPARA ICMT H2AZ2 CLEC2B ETS1 GOLGA4 POFUT4 MYO19 METTL9 USP37 NSD3 LGALS3BP PDSS1 CCND2 DNAJC15 ATP6V0E1 DOLPP1 TMED4 TXNL4B SOCS5 IRS2 NUP88 CD274 MBNL1 ANKRD28 ZNF580 GPR107 CNIH4 ACSBG1 IL4R SMURF2 ZNF503 SEPHS1 HMGB3 LSM11 EZH2 KCTD20 MCM3 CHAF1A SLC25A5 EVL POLA1 DKK3 EMP2 TRIM6 NIF3L1 ARHGAP26 IFT38 DORIP1 ALDH7A1 MT1F PARP2 ALYREF PIP4K2A NUCKS1 NKX3-1 WDR4 SFRP1 ITGA6 ZNF473 LRRC27 TAF5 RBM6 SGPP1 NDST2 RHOJ P4HTM GLT8D1 FRAS1 MANEA ACOX1 SNTB1 HNRNPLL RHOU AP1S2 TPM2 MED27 PGBD3 ID4 BIRC2 KPNA1 MCM10 RABL2B PRPS2 KCNJ15 HNRNPA2B1 APOL6 UBE2H DSEL TACC1 H2BC21 HMGA2 ISG15 PAMR1 CCDC6 UQCRC1 CTSO PTGES SSNA1 TIMELESS FJX1 CEP135 SERGEF CPE TARS3 SLC25A4 NID1 HYI BIRC5 POLD3 ADCY6 ZNF589 RARA RBM4B FAM234A SERPING1 NT5E NRM PCDHB6 FYN DAB2IP NPDC1 SLC25A13 BRAP BTN3A3 SRD5A3 ELL2 TP53 BPGM TEX264 COMMD6 ZNF160 ORMDL1 UHRF2 DOCK4 ATP2A2 ABHD11 ATXN1 LTBP2 ORC6 UHMK1 TMEM8B NXT1 CCNL1 SOD2 ADA FAM50B MYL6B SEC31A ETV7 NETO2 MED1 PPM1G NEK9 ADD3 TGFBI GPX1 NSUN5 ID3 CCNG2 ARL6IP5 FDX1 RGCC HIRIP3 SNX25 FN1 DZIP1 HAUS3 PLP2 CDC6 ZBTB24 MBD5 LRSAM1 ROR1 HNRNPM ANKRD37 DCLK1 DDX6 LATS2 WDR5 FOSL2 CDK17 SETD2 SLC35F5 WRN TCEAL7 MME FKBP8 B3GALT6 WDR77 TMX4 CNOT9 FANCE PDS5A SPART GRM6 MCUR1 XPC FMOD ZFAND4 TIMM13 RACGAP1 NIPSNAP3B PNN RNF123 FUS BRIP1 ARHGAP29 TRAF4 HELLS SUN2 ADH5 GAA JMY TYMS SMAD9 NUDT3 AIG1 MXD4 CSNK1G1 TSPAN9 TRIM74 ADAMTS1 PEG10 BCL2L2 RASSF1 HSPA14 NRF1 ALDH3B1 PDLIM5 HERC6 EPM2AIP1 MOXD1 TMF1 MRPL52 CTDSPL2 MAD1L1 ACOT9 DCP1A NRIP3 PRELID1 TPM1 ZNF358 PSIP1 LIMS1 DUSP16 RPL35A HOXC6 SPON1 MAN2A2 BYSL MELK MAPRE1 POLE2 BOC PSG6 BAZ1A GAB1 ZNF563 APEH MCM2 SLC27A1 ARHGAP31 AMD1 MON1B PCDH7 PHB1 C14orf132 PAXIP1 NOLC1 S100A4 YIPF5 CHMP4B ARMCX3 HSPA2 SERPINF1 TCF7L1 CCNH CORO6 RAD50 ISOC1 SKA2 RPF2 GMPS TBL1X FBLIM1 RIGI HS3ST3A1 SPHK1 HPS1 TFB1M UBL3 SPATA20 DAPK1 PFKL ACP1 ARIH2 SAR1A MORC2 FRMD8 LPIN1 NIN EXT1 BRK1 EPB41L5 TNIK OTUD1 ZNF585A MAGEE1 ATP8B2 KMT5A KLHL13 ZFHX4 OSR1 MORN4 RCC2 BKGD PXMP4 NFIC RFC2 IL11 TBC1D17 RAN WASF1 UGGT2 COL4A2 IFI44 SLCO3A1 CLGN NASP NME7 SPIDR ATP5IF1 SLC2A14 TMEM38B P4HA1 PGM3 KATNIP YY1 ATG12 GINS2 PSPH NBL1 NAV1 ATP10D SLC12A9 MTPAP GAS1 ADNP PSG4 SCLY SMC3 ARHGEF17 SRRM2 ARL6IP1 RRP15 PLXNA2 APOBEC3B SMS CTSL MCM5 CCNE2 PIAS2 KLF6 LMO4 MANBA LYRM2 DELE1 CENPB TXNRD1 BTN2A1 RPA2 HAUS1 HMGB1 GHDC AOX1 C9orf40 ZCCHC8 CCNL2 SLC7A1 ZFTRAF1 GAS2L1 NUP188 TOB1 UAP1 WDR26 KDM1A GSTM4 GRSF1 LDLR UCHL3 PRIM1 RHOBTB1 CHTF18 PSG9 VRK2 PPAT GUSB BID VDAC2 RGS20 ELP2 SIRPA ESPL1 SLC2A13 WDFY2 CARF SEC14L1 CDKN2C BCAS2 FARSB C1R LRCH1 CEP55 STRBP ECH1 LSM4 ATP13A3 MYO10 LIMD1 DDX56 RASA1 BRCA2 CCDC85B PSMB10 TGFBR2 IPO5 ATF6B GYS1 HCLS1 CRYL1 HTATIP2 SLC8A1 SLF1 PDE4A MAPK8 FBL SH3BP5 RAB2A CXXC5 FAS CHSY1 TKT RERE RHOQ PHF11 FKTN KIAA1217 SNX15 EIF5A2 TES SLC43A3 MAGOH ZFP69B UBE2L6 SCARA3 PLPP5 STAC GRB2 CDC42EP5 POLR3K HSD11B1L ABHD12 HOXB2 NLN MEIS1 RPS27L FBXL17 ITGA2 SPECC1 FLOT2 SFI1 AZI2 PCDHB14 DDX17 CARD9 ZNF226 CSTF2T FAN1 UBA3 GCNT1 ALDOC SUGCT DSP TERF2 USP53 DOCK11 TBC1D1 DKC1 FXYD5 CLIC3 SLC25A16 FLI1 SRGAP1 FRMD4A ANGPTL4 VAMP2 KIF2C ARID5B ARL4C ST3GAL5 ATP5MK CREB5 TK1 GRB10 CHST15 ADK MAN1A1 MED13L ATP6V0B ZNF175 GALNT1 PML CHRNE ANXA4 LGALS8 ERAP2 TRMT5 RECK PCDHB2 G3BP1 NCOA1 EIF2AK1 UPF3A MYBL1 TFPI2 NICN1 ABCB7 NUP155 SSR3 EXOC4 IDS H2BC12L GSTM2 FAM171B NKAPL PMS1 CAT ST6GALNAC6 PDCD6IP ERLIN2 PICALM ZNF286A CENPN EFTUD2 SPEG DSN1 EME1 SCAF11 B3GALNT1 PLK4 HEXB SSRP1 SYNE1 ZNF443 NYNRIN RBBP6 SCRN3 MET PLAAT4 RPH3AL ITGB1BP1 CPD TAF1B ETHE1 ARMC10 PDCD6 RALA CDC37L1 H2AZ1 CALB2 TNIP2 TPX2 SDHAF3 KHDC4 FITM2 SMARCE1 TRIM2 PLAUR NOP58 RBBP7 CDADC1 LIF GLRX PKNOX1 TIGD6 ZMIZ1 PRKACB DCAF7 NUDT1 ATP11A SYNJ2 UBAP2 PTMA FBXO9 EPG5 WDHD1 NUP205 ARF6 KDM5B ECD KIF1C FAM20C SLC16A5 PKMYT1 EPDR1 BAG2 ENAH ZNF92 ACTG2 LRP8 ZDHHC9 ACBD5 STRADB TAF13 PCBP4 CHAF1B MT1H MTHFR TFAM FMNL3 STAMBPL1 FBXW2 MIS12 MCMBP DHRS3 UBQLN1 NFASC CENPL NHS GLB1 DPH3 RALGAPA1 GLIS3 RBL1 MEF2B FNDC4 KCNRG LSM2 SIL1 BTRC HIBADH C9orf85 ATL1 ZNF93 LRP5 BTBD2 PMF1 GNL2 PALS1 BPTF DNAJC2 CTSA DPYSL4 RTN2 RAD51C RMDN1 EMSY B9D1 ALG10 NUCB1 SLC26A2 MCM8 CFLAR ARL13B GINS4 NUP35 TNFRSF10B FBXO5 STS ITPRID2 LAMB1 NAGK MLLT3 PLSCR4 GHR SF3A1 MPV17 CIAO1 TFDP1 RABL2A DNMBP RASAL2 FAM162A ETFDH RPL38 LRP1 PLA2R1 ZNF557 TIMP3 SKP2 NAPG MRPL39 TRIO ARHGEF26 EEF1E1 PDCL3 SCD GPATCH2L ANTXR1 ITFG1 TOMM40 MASTL SORT1 PTK7 AGFG1 PRICKLE4 NPM1 HMGN3 SPOUT1 CDKN1A LACTB2 PPIG AK3 RBBP5 TK2 FANCG SGPL1 ETV5 UBAC2 CCNG1 TMEM63A AP4B1 PLEKHA2 RRP36 PHLPP1 GLRX3 DIAPH1 SLC35G2 MSH2 ID2 CD248 LRRC8C OAS2 MSN SH3KBP1 ULBP2 UBASH3B CCHCR1 MGLL CDT1 NFYB MEGF8 CIT FKBP1B UBE2E1 GLB1L SNRPN MAP1LC3A REV3L FXR1 DOK1 MFAP3L MSMO1 LETM2 NFE2L3 ADTRP PCLAF H3-3B MLF1 ZSCAN31 APOL2 PKD2 EHBP1 MXI1 ZFYVE9 PIGC FZD8 ARHGAP5 GEMIN4 IGF2R SDCCAG8 XG LRP6 MLPH PEX26 BDNF RGS17 POP1 SCAI MEST TRIP13 NHSL1 NADSYN1 WIPI1 ZNF232 SHISA5 TMEM242 C1QTNF1 TFDP2 TUBGCP5 GSDMB SAMD4A NET1 NDUFAF7 TLE4 CPAP KLHL24 FHOD3 SLC1A4 RAD1 TPK1 RWDD2A STK17B TASOR2 NFYA SMC4 DISP1 EDEM2 CARMIL1 HAUS4 NAP1L4 MRE11 PNPLA2 KMT5B MAP2 SNX8 SGO1 KDM4B CDH10 ASF1A KIF3B PAM LXN SUMF1 JMJD6 IDH3A NSD2 EPS15 MAOA C1RL LRP3 CDC42 USP36 PPP6C NUB1 EIF2S1 TAF8 RNF213 ZNF219 ASCC3 C1GALT1C1 API5 BBS1 KLF10 CWF19L1 PSMG1 AGO1 TMPO TRA2B ABHD13 RRP7A CREB3L2 ELP3 CCT2 ANTXR2 FEN1 BBLN SMOX CLCN7 HSPG2 SLC20A1 ERRFI1 GPATCH4 STAMBP HDDC2 PFAS PTEN BAX RAB27A POLR2D THBD KHNYN HOXC10 NRAS MCM7

Column: oncotarget-01-405-s003.docx-0-gene
Caption: the initial array. A full list of the validated primers can be found in **Supplemental Table 1**
Genes (8): CDKN1A CHEK1 TP53 IL1B CDK2 EP300 BIRC3 BAX

Column: oncotarget-01-405-s005.doc-0-gene_symbol
Caption: as mainly down-regulated and included SULF1, MFGE8, LOXL1, LTBP1, and COL4A (Suppl Figure 2A; **Suppl Table 3**)
Genes (18): HSD11B1 MME G0S2 EGR3 PTGS1 RUBCNL COL4A1 TCEAL7 GHR GPM6B RDH10 TFPI2 GALNT15 BIRC3 PPP2R2B STEAP2 NEFL PSG4

Column: oncotarget-01-405.nxml--Gene_Symbol
Caption: Morphologically normal, breast-derived epithelial and stromal cells were established from TP5**3**  List of Most Significantly, Differentially Regulated Genes Between LFS-50 and LFS-IUSM Epithelial CellsCYP1B1PCMTD1CHURC1SMU1DDR2LYRM5GLCCI1KTELC1PRKACBROD1TMEM157ZNF655IHPK2REPIN1ZNF430GPX7TCEAL1CES2LOC339400CNOT6LZNF605C9ORF61TRIAP1ZFHX4
Genes (31): MYEF2 RAD51AP1 SLC38A5 ARHGAP26 HOXB7 BIRC3 EGR3 RDH10 GPNMB STEAP2 RUBCNL ZNF506 TM4SF1 EMP2 TSPAN13 ZNF415 ANGPTL4 GHR FABP5 DYNC1I2 MICB COXFA4L3 PTGS1 NEFL CCND2 SUGCT XG GPM6B G0S2 PSG4 RGCC

Column: oncotarget-01-405.nxml--GENE_SYMBOL
Genes (22): CNOT6L REPIN1 PRKACB FAM174A ETFRF1 POGLUT1 IP6K2 ZNF430 SMU1 PCMTD1 TRIAP1 ZNF605 CES2 CYP1B1 PTBP3 CHURC1 GPX7 GLCCI1 DDR2 ZFHX4 TCEAL1 ZNF655

Column: oncotarget-01-405-s006.xlsx-genotype_cluster_Fig1C-Gene_Symbol
Caption: of both primary epithelial cells and fibroblasts (Figure 1; Tables 1-3; Supplemental Figure 1; **Supplemental Data File 1**)
Genes (73): ELFN2 CLIC6 CDIP1 SAMD5 NAPRT HLA-DPA1 SHOX2 HS6ST2 CERS3 COL12A1 THBS1 SPESP1 AMMECR1 XPR1 COL5A2 VCAN PXDN RFLNB MPDZ XG CDC42 KCTD6 ZNF33A SLC44A5 IGF2BP3 TDRD12 BIRC3 ZNF665 TCEAL7 B4GALT1 ZDHHC4 FBN2 HTATIP2 CREB5 ZNF184 KRT19 TIGAR CD59 L1TD1 SLC38A5 MICA RAB18 RAI14 TMEM200A RBP1 GSTT1 EP300 CUL2 HOXC10 QKI IPO4 THBS2 UPK1B SPATA18 IDI1 LOX RIGI MICB TSPAN13 PGF PARP4 KIN IL1B ANGPTL4 ZNF420 ZNF506 HOXB7 CADM1 CRYZ GSTM3 TFPI2 SVEP1 TUSC1

Column: oncotarget-01-405-s006.xlsx-Epithelial_Cluster-Breast-Gene_Symbol
Caption: of both primary epithelial cells and fibroblasts (Figure 1; Tables 1-3; Supplemental Figure 1; **Supplemental Data File 1**)
Genes (73): KRT19 HTATIP2 SUGCT CSNK1G1 PTHLH PARP4 CRYZ RFLNB DOP1B CERS3 EP300 SLC38A5 COL12A1 LSG1 ASB13 HLA-DPA1 SVEP1 HS6ST2 TSPAN13 PPP2R2B COMMD3 FZD10 SLC44A5 GSTT1 ZNF506 LINGO2 MRPL43 SFMBT1 THNSL1 PGF RBP1 VCAN KCTD6 HOXD8 JAG1 ARSD CREM UPK1B NAALAD2 QKI IDI1 SPESP1 ZNF184 TUB DYRK1A XG ANGPTL4 EIF2S3 MICA KIN WDSUB1 HOXB7 CD59 BMI1 CLIC6 FANCE NBEA USP31 RNASEH1 ACSL1 NLRP2 MGA PDZD8 AHCY MYEF2 SAMD5 THSD4 CADM1 LOX POU2F2 SPOCD1 MGARP PARD3

Column: oncotarget-01-405-s006.xlsx-Stromal_Cluster-Gene_Symbol
Caption: of both primary epithelial cells and fibroblasts (Figure 1; Tables 1-3; Supplemental Figure 1; **Supplemental Data File 1**)
Genes (86): POLE2 HEPH CENPU SLBP FAM241A GRB2 ARHGAP26 ASS1 STEAP2 PAM PROSER2 ATP1B1 ADAM33 TMEM38B TRPV2 CTPS1 NRIP3 NEFM MCUB RBL1 WDHD1 COL8A2 SPDL1 BIRC2 RTCA DCK PKD2 DDR2 H2BC21 MEIS1 RAN PCLAF FANCG KIF3B GMNN MPHOSPH6 EIF5A STOM WDR12 CMC2 POLD3 RNF182 MSH2 GSTM1 KRT8 DPP4 IER3 MCM10 TM4SF1 CCT2 HHIP RAD51 RHOBTB3 DTL RRAS2 PRIM1 ZSCAN31 DCLRE1B MCUR1 RARRES1 NFKBIZ RNF41 TFAP2A TCEAL3 CDC6 C1RL POLE3 ASF1A SNRPA1 B3GALT6 SLC20A1 TCEA3 ZCCHC24 ETFDH LIPA PHLDB2 MRPS6 CADPS PPAT PCDHB14 CHID1 TMEM9 INHBA CFLAR CCNG1 POLR1G

Column: oncotarget-01-405-s006.xlsx-Unsuperised_cluster-top100-Unnamed_2
Caption: of both primary epithelial cells and fibroblasts (Figure 1; Tables 1-3; Supplemental Figure 1; **Supplemental Data File 1**)
Genes (77): CRYZ TCEA3 KRT19 RHOBTB3 GPX7 CYP1B1 EPDR1 IGF2BP3 TNIP1 CES2 SPATA18 CTNNB1 XDH RAI14 SYK CDA IL1B SLC16A7 HOXA9 CHURC1 INPP5D CDIP1 SPIN3 PXDN REPIN1 SLC38A5 PCMTD1 GALNT14 L1TD1 TSPAN13 BIRC3 PPP1R3C ZNF506 DDR2 XPR1 NAPRT HMGB3 GSTM3 ZDHHC4 CDC42 COL5A2 THBS2 TIGAR MDK IL1R1 FBN2 ZNF718 MPDZ ZNF665 PARP4 CLDN7 PGF TDRD12 TUSC1 FBN1 RIGI QPCT ENTREP1 FCGRT HLA-DPA1 TCEAL7 SHOX2 LCN2 CPNE2 POGLUT1 ELAPOR2 CDC42SE2 HEPH CNOT6L CCN6 HTATIP2 HS6ST2 XG MAGI2 VCAN TFPI2 PDPN
